Paper: PMC8651540
Source: Rummagene, which extracts columns of genes from supplementary tables. Genes are given as human symbols even where the study used another organism, and not in the table's order.

Column: DataSheet_3.csv--Unnamed_0
Caption: Click here for additional data file
Genes (315): ADCY9, ADGRE2, ADM, AGR2, AHNAK2, AJUBA, AK4, ALDOA, ALDOC, AMIGO2, AMPD3, ANAPC16, ANGPTL4, ANKZF1, ANLN, ANO6, ANXA1, ANXA6, AP1B1, ARLN, ATAD2, ATP1B1, ATXN3, B3GNT4, BCAS1, BHLHE40, BLM, BMF, BNIP3, BNIP3L, BRCA1, BTG1, C9orf40, CA12, CA5B, CA9, CALCOCO2, CASP14, CCL28, CCNG2, CD109, CELSR3, CENPE, CENPF, CENPH, CENPN, CFAP251, CFAP96, CIART, CIP2A, CLSPN, COL12A1, CREBRF, CREG2, CXCL12, CYP1A1, CYP1B1, DAPK2, DARS1, DDIAS, DDIT4, DEK, DEPTOR, DHX40, DLGAP5, DNA2, DNAJB1, DNAJC22, DNMT1, DPYSL4, DRC9, DSEL, DSP, DTNA, DUSP1, ECI1, EGFR, EGLN1, EGLN3, EGR1, EIF1, EMP3, ENO1, ENO2, ERO1A, ERRFI1, EXO1, F11R, FAM13A, FAM162A, FANCI, FGF13, FKBP4, FOS, FOSB, FOSL2, FOXN3, FRK, FTL, GAPDH, GBE1, GFRA1, GINS1, GINS2, GINS4, GPI, GPR157, GYS1, H1-3, H1-4, H1-5, H2AC14, H2AC16, H2BC14, H3C13, HBP1, HELLS, HEY1, HILPDA, HK2, HLA-C, HMOX1, HNRNPAB, IER5, IGFBP3, IGFBP5, IMMP2L, INCENP, INPP4B, INSIG2, INTS6, IQANK1, IQCN, IQGAP3, IRF2BP2, ITGB8, ITPK1, ITPR1, IVNS1ABP, KCTD11, KCTD12, KDM3A, KDM4C, KDM5B, KIF11, KIF14, KIF23, KIFC1, KLF4, KLHL24, KLRG2, KNL1, LDHA, LMNB1, LMX1B, LNPK, LOXL2, LPIN3, LRP1, LZIC, MACC1, MAP1LC3B, MAP7D2, MCM10, MCM2, MCM3, MCM7, MCM8, MKI67, MPI, MPZL2, MRPS30, MTHFD1, MXI1, MYBL2, MYO1E, N4BP3, NABP1, NCAPG2, NDRG1, NEBL, NEU1, NHERF1, NOL3, NOLC1, NR3C1, NR5A2, NREP, OR5AU1, OVOL1, P4HA1, P4HA2, PA2G4, PAM, PCDH9, PCED1B, PCP4L1, PDK1, PECAM1, PEDS1, PEX14, PFKFB3, PFKFB4, PFKP, PGAM1, PGK1, PGM1, PGM2L1, PGR, PHLDB2, PIAS2, PKM, PLEKHA2, PLOD2, PNRC1, POFUT4, POLQ, POLR1B, PPFIA4, PPP1R15A, PPP1R3G, PRELID2, PRKAA2, PRKDC, QSOX1, RALGAPA2, RAP2B, RBBP8, RBM43, RBPJ, RET, RIMKLA, RIPPLY3, RLF, RNF24, RORA, RPS27L, RSBN1, RSPH3, S100P, SACS, SAMTOR, SCNN1G, SEMA5B, SFXN2, SH3BP2, SHH, SLC12A2, SLC28A1, SLC2A14, SLC39A8, SLC9A7, SMC1A, SMIM14, SNX24, SNX31, SOX9, SPAG4, SPAG5, SPC24, SPC25, SPDEF, SPRY1, SRD5A3, ST8SIA6, SYT12, TAF9B, TBC1D30, TC2N, TCP11L2, TES, TIMELESS, TIPARP, TMEM45A, TMEM45B, TMEM64, TMSB10, TNFAIP8, TNFRSF11B, TNFSF9, TOP2A, TP53INP1, TPD52L1, TPX2, TRAPPC5, TRIB2, TRIM72, TRIQK, UHRF1, VEGFA, VLDLR, VN1R1, VPS41, WDR31, WSB1, XBP1, XRCC2, YEATS2, YIPF4, YPEL2, YPEL5, ZKSCAN1, ZNF160, ZNF234, ZNF292, ZNF383, ZNF395, ZNF610, ZNF654, ZNF732, ZNF766, ZNF790, ZNF836, ZNF84, ZWINT

Column: DataSheet_3.csv--hgnc_symbol
Caption: Click here for additional data file
Genes (327): ADCY9, ADGRE2, ADM, AGR2, AHNAK2, AJUBA, AK4, ALDOA, ALDOC, AMIGO2, AMPD3, ANAPC16, ANGPTL4, ANKZF1, ANLN, ANO6, ANXA1, ANXA6, AP1B1, ARLN, ATAD2, ATP1B1, ATXN3, B3GNT4, BCAS1, BHLHE40, BLM, BMF, BNIP3, BNIP3L, BRCA1, BTG1, C9orf40, CA12, CA5B, CA9, CALCOCO2, CASP14, CCL28, CCNG2, CD109, CELSR3, CENPE, CENPF, CENPH, CENPN, CFAP251, CFAP96, CIART, CIP2A, CLSPN, COL12A1, CREBRF, CREG2, CXCL12, CYP1A1, CYP1B1, DAPK2, DARS1, DDIAS, DDIT4, DEK, DEPTOR, DHX40, DLGAP5, DNA2, DNAJB1, DNAJC22, DNMT1, DPYSL4, DRC9, DSEL, DSP, DTNA, DUSP1, ECI1, EGFR, EGLN1, EGLN3, EGR1, EIF1, EMP3, ENO1, ENO2, ERO1A, ERRFI1, EXO1, F11R, FAM13A, FAM162A, FANCI, FGF13, FKBP4, FOS, FOSB, FOSL2, FOXN3, FRK, FTL, GAPDH, GBE1, GFRA1, GINS1, GINS2, GINS4, GPI, GPR157, GYS1, H1-3, H1-4, H1-5, H2AC14, H2AC16, H2BC14, H3C13, HBP1, HELLS, HEY1, HILPDA, HK2, HLA-C, HMOX1, HNRNPAB, IER5, IGFBP3, IGFBP5, IMMP2L, INCENP, INPP4B, INSIG2, INTS6, IQANK1, IQCN, IQGAP3, IRF2BP2, ITGB8, ITPK1, ITPR1, IVNS1ABP, KCTD11, KCTD12, KDM3A, KDM4C, KDM5B, KIF11, KIF14, KIF23, KIFC1, KLF4, KLHL24, KLRG2, KNL1, LDHA, LMNB1, LMX1B, LNPK, LOXL2, LPIN3, LRP1, LZIC, MACC1, MAP1LC3B, MAP7D2, MCM10, MCM2, MCM3, MCM7, MCM8, MKI67, MPI, MPZL2, MRPS30, MT-ATP6, MT-ATP8, MT-CO1, MT-CO2, MT-CO3, MT-CYB, MT-ND1, MT-ND2, MT-ND4L, MT-ND5, MT-ND6, MTHFD1, MXI1, MYBL2, MYO1E, N4BP3, NABP1, NCAPG2, NDRG1, NEBL, NEU1, NHERF1, NOL3, NOLC1, NR3C1, NR5A2, NREP, OR5AU1, OVOL1, P4HA1, P4HA2, PA2G4, PAM, PCDH9, PCED1B, PCP4L1, PDK1, PECAM1, PEDS1, PEX14, PFKFB3, PFKFB4, PFKP, PGAM1, PGK1, PGM1, PGM2L1, PGR, PHLDB2, PIAS2, PKM, PLEKHA2, PLOD2, PMS2, PNRC1, POFUT4, POLQ, POLR1B, PPFIA4, PPP1R15A, PPP1R3G, PRELID2, PRKAA2, PRKDC, QSOX1, RALGAPA2, RAP2B, RBBP8, RBM43, RBPJ, RET, RIMKLA, RIPPLY3, RLF, RNF24, RORA, RPS27L, RSBN1, RSPH3, S100P, SACS, SAMTOR, SCNN1G, SEMA5B, SFXN2, SH3BP2, SHH, SLC12A2, SLC28A1, SLC2A14, SLC39A8, SLC9A7, SMC1A, SMIM14, SNX24, SNX31, SOX9, SPAG4, SPAG5, SPC24, SPC25, SPDEF, SPRY1, SRD5A3, ST8SIA6, SYT12, TAF9B, TBC1D30, TC2N, TCP11L2, TES, TIMELESS, TIPARP, TMEM45A, TMEM45B, TMEM64, TMSB10, TNFAIP8, TNFRSF11B, TNFSF9, TOP2A, TP53INP1, TPD52L1, TPX2, TRAPPC5, TRIB2, TRIM72, TRIQK, UHRF1, VEGFA, VLDLR, VN1R1, VPS41, WDR31, WSB1, XBP1, XRCC2, YEATS2, YIPF4, YPEL2, YPEL5, ZKSCAN1, ZNF160, ZNF234, ZNF292, ZNF383, ZNF395, ZNF610, ZNF654, ZNF732, ZNF766, ZNF790, ZNF836, ZNF84, ZWINT
